Paper: PMC1626109
Source: Rummagene, which extracts columns of genes from supplementary tables. Genes are given as human symbols even where the study used another organism, and not in the table's order.

Column: pgen.0020182.st002.doc-0-Mouse; pgen.0020182.st001.doc-0-Human
Caption: No sequences orthologous to MAGEL2 and NDN were found in chicken and fish genomes (**Table S2**)  Location of Putative Orthologs Aligned to Human Proteins of Interest in Mouse, Dog, Opossum, Tammar Wallaby, Platypus, Chicken, and ZebrafishPercent identity between query and target sequence is given, along with the coverage of this alignment relative to query sequence length. An asterisk (*) denotes that no significant alignment was found. % Id, percent identity; % cov, percent coverage.(207 KB DOC)  Click here for additional data file
Genes (36): APBA2, ATP10A, CHRNA7, CNGA3, CYFIP1, DMD, EIF2S3, GABRA5, GABRB3, GABRG3, HERC2, INPP4A, JADE3, KDM6A, KLF13, MAGEL2, MGAT4A, MKRN3, NDN, NIPA1, NIPA2, NR0B1, OCA2, PDHA1, RGN, RP2, SLC9A7, SNRPB, SNRPN, SNURF, STS, TJP1, TUBGCP5, UBE3A, UNC50, ZFX
